Paper: PMC4368775
Gene lists read by software from the paper's tables and supplementary files (Rummagene). Names were converted to human gene symbols, whatever the organism studied; row order is not kept.

Column: pone.0119831.s005.docx-0-Antigens
Caption: 0.0417, CD34 (P = 0.0009) and CD56 (P = 0.039) on the leukemia cells (**S1 Table**)  Comparison of immune-phenotypes of leukemia cells between AML patients with higher and lower BM Robo4 expression.(DOCX)  Click here for additional data file
Genes (10): CD19, CD2, CD14, FUT4, CD33, ANPEP, NCAM1, MME, CD34, CD7
